Paper: PMC7518102
Source: Rummagene, which extracts columns of genes from supplementary tables. Genes are given as human symbols even where the study used another organism, and not in the table's order.

Column: fgene-11-530892.nxml--Genes
Caption: including CENPF, KIF11, KIF23, TTK, MKI67, TOP2A, CDC45, MELK, AURKB, and BUB1 (Figure 6A; **Table 4**)  Hub genes identified in the key moduleCENPFKIF11KIF23TTKMKI67TOP2ACDC45MELKAURKBBUB1
Genes (10): AURKB, MKI67, MELK, KIF11, TOP2A, BUB1, KIF23, TTK, CDC45, CENPF
